Gene lists read by software from the paper's tables and supplementary files (Rummagene). Names were converted to human gene symbols, whatever the organism studied; row order is not kept.

Genes (14): CD74, BCL6, RHOH, IGLL5, TMSB4X, ST6GAL1, BCL7A, BTG2, BIRC3, NEDD9, ZFP36L1, H1-5, SGK1, CIITA
Column: 13059_2015_648_MOESM2_ESM.ods-cohort1_freq_mut_prom-BCL2

Genes (99): ZEB1, SRF, FOSL1, TP63, HIF1A, PRDM1, JUN, FOXP1, SMAD4, STAT2, IRF1, FLI1, ELF1, STAT1, GATA1, FOXA2, NFKB1, MAX, E2F1, HNF4A, CTCF, PBX1, ZNF143, CEBPB, E2F6, SPI1, TFAP2C, RFX5, BACH1, YY1, NFE2, REST, GATA3, NFYA, THAP1, POU2F2, CDX2, FOXH1, RUNX2, MEF2C, STAT6, BHLHE40, EBF1, TCF7L2, MAFK, KLF4, SREBF1, MECOM, E2F4, NRF1, JUND, STAT3, POU5F1, DUX4, RUNX1, RXRA, MAFF, BCL6, SREBF2, SP1, ZBTB33, TAL1, FOXA1, BRCA1, HSF1, VDR, FOXP2, TFAP2A, PPARG, FOSL2, TBP, PAX5, EGR1, TCF12, HNF4G, ZNF263, MEIS1, TP53, ETS1, BATF, ESRRA, ELK4, ESR2, NKX3-1, SMAD3, GATA2, USF2, MYC, FOS, SOX2, JUNB, ESR1, ERG, GABPA, USF1, SP2, MEF2A, CEBPA, NFYB
Column: 13059_2015_648_MOESM5_ESM.csv--TF

Genes (72): GABPA, NKX3-1, JUN, REST, RUNX2, NFYB, FOXP2, MAFK, IRF1, GATA2, ELF1, MAX, HSF1, FOS, CEBPA, THAP1, TBP, TCF7L2, POU2F2, RFX5, SP1, MEF2A, E2F6, USF2, TP53, ESRRA, CTCF, SP2, USF1, E2F4, BRCA1, NFKB1, CDX2, PPARG, ELK4, FOXP1, PAX5, RUNX1, MEF2C, JUND, NRF1, EGR1, STAT1, SREBF1, HNF4A, ZBTB33, ESR2, HNF4G, CEBPB, FOSL1, JUNB, FOSL2, ZNF263, TFAP2A, FLI1, EBF1, ZEB1, ESR1, DUX4, SRF, SREBF2, TP63, FOXA1, NFYA, PBX1, STAT3, YY1, MAFF, GATA3, TFAP2C, FOXH1, E2F1
Column: 13059_2015_648_MOESM5_ESM.csv--JASPAR2014_TF

Paper: PMC4467049
